Paper: PMC12511231
Gene lists read by software from the paper's tables and supplementary files (Rummagene). Names were converted to human gene symbols, whatever the organism studied; row order is not kept.

Column: 11274_2025_4584_MOESM1_ESM.pdf-0-Gene
Genes (11): IFI27 IFI6 IFIT2 RSAD2 OASL BST2 HPRT1 ATF3 CENPW UBE2C CDKN3
